Source: Rummagene, which extracts columns of genes from supplementary tables. Genes are given as human symbols even where the study used another organism, and not in the table's order.

Genes (1208): ABCC3 ABCC4 ABR ABTB3 ACAT1 ACOT1 ACOT6 ACSF2 ACSL6 ACSS2 ACTN4 ACTR3 ADAM12 ADAMTS16 ADAMTS3 ADAMTS7 ADAMTS8 ADAMTSL2 ADAP2 ADCY3 ADCY6 ADCY9 ADGRF5 ADGRG1 ADGRL1 ADGRL4 ADORA1 ADORA2B ADPGK ADPRH AFDN AGMO AGRN AGXT2 ALDH4A1 ALDOB ALG13 ALG9 ALOXE3 AMACR AMD1 AMH AMPD2 ANAPC1 ANAPC2 ANGPTL7 ANKDD1B ANKFN1 ANKIB1 ANKRD16 ANKRD24 ANKRD34C ANO6 AP4E1 AP5Z1 APCS APEH APOB APOL4 APOLD1 APPL1 AQP11 ARF5 ARFGEF2 ARHGAP32 ARHGAP42 ARHGEF11 ARHGEF17 ARHGEF28 ARMC3 ARMH1 ARSA ART5 ASAP1 ASAP2 ASIC2 ASPA ASPG ASTE1 ASTN2 ASZ1 ATG14 ATG4B ATG4C ATMIN ATOH8 ATP10D ATP11B ATP1A1 ATP2A3 ATP5MG ATP5PO ATP6V1A ATP6V1C2 ATP9A ATRNL1 ATXN2L AUTS2 AVIL B4GALT1 B4GALT2 BACE2 BAIAP2L2 BARHL2 BBOF1 BCAP29 BCL6 BEGAIN BHLHA9 BHMT BICD2 BLOC1S1 BLTP3B BMP3 BMP6 BORA BRAT1 BRINP3 BRWD3 BSN BTBD7 BTF3L4 BTG3 C10orf88 C18orf32 C1QBP C1QTNF4 C2CD3 C3 C5orf15 CA11 CABP4 CACNA1D CACNA1F CACNA1G CACNA1S CACNA2D2 CALHM2 CAMKK1 CAMSAP3 CARD10 CARMIL2 CARMIL3 CARNS1 CASP6 CAST CAT CBR4 CC2D2A CC2D2B CCDC13 CCDC152 CCDC186 CCDC33 CCDC50 CCDC57 CCDC69 CCDC85A CCDC88A CCDC88C CCDC97 CCKBR CCM2L CCN6 CCR10 CCR7 CCT4 CCT5 CD109 CD151 CD164 CD22 CD38 CD40LG CD53 CDC27 CDC37L1 CDCP1 CDH10 CDH11 CDH17 CDH2 CDH22 CDH24 CDH26 CDH4 CDH5 CDH6 CDH7 CDH8 CDHR2 CDK16 CDK6 CDKN1C CDYL2 CELA1 CELF4 CENATAC CENPF CEP170B CEP192 CEP290 CEP68 CERT1 CFAP36 CFAP47 CFAP54 CFAP69 CFAP74 CFTR CHCHD3 CHD2 CHD7 CHD9 CHIA CHN1 CHRM3 CHRNA10 CHRNA7 CHST1 CIAO1 CIART CLCC1 CLCF1 CLCN2 CLCN3 CLDN10 CLDN8 CLEC16A CLEC4C CLIP2 CLMP CLOCK CNIH3 CNKSR1 CNKSR2 COA4 COBL COL11A2 COL14A1 COL15A1 COL2A1 COL4A1 COL4A3 COL6A6 COLEC12 COMMD7 COX5A CPN2 CPNE9 CPT1A CPT2 CRHR2 CRYM CSDE1 CSMD1 CSNK1A1 CSPG4 CTBS CTDP1 CTH CTNNA2 CTNNBL1 CTSG CTSZ CUX1 CYB561D1 CYB5D2 CYP19A1 CYP27A1 CYP27B1 CYP2W1 CYP46A1 DCAF1 DCHS2 DCLK2 DCPH1 DCUN1D4 DDX18 DDX42 DDX59 DENND1B DENND2C DENND5B DENND6B DGKZ DHRS7 DHX58 DIAPH3 DIDO1 DIO1 DISC1 DISP3 DMRTA2 DMXL1 DNAAF5 DNAH12 DNAI3 DNAI4 DNAJC6 DND1 DOC2B DOCK7 DOK6 DONSON DPH1 DPP10 DPP3 DPP8 DRC1 DRC11 DRC5 DROSHA DSC1 DSCAML1 DSG2 DSP DST DTNB DTX2 DYM DYNC2I1 DYRK4 DYSF ECE2 ECEL1 ECH1 EFCAB7 EGF EGFL6 EGFR EHBP1L1 EHF EHMT2 EIF4G1 EIPR1 ELAC2 ELANE ELAVL1 ELFN2 ELMOD1 EMILIN1 EMILIN2 EML1 EML4 ENDOD1 ENPP4 EP400 EPCIP EPHA2 EPHB1 EPHB3 EPS15L1 ERAP1 ERBB4 ERICH2 ERP27 ESR1 ESR2 ETAA1 ETS1 ETV5 EVA1C EXOC2 EXOC7 F2 F2RL2 F3 F5 F8A3 FABP3 FAM135B FAM149B1 FAM151B FAM171B FAM184A FAM187B FAM50A FAM8A1 FANCD2 FANCE FANCF FANCL FAR1 FARP1 FASN FASTKD5 FAT3 FBLN2 FBLN5 FBRS FBXL18 FBXL6 FBXO15 FBXO42 FBXO47 FBXW4 FCGBP FDXACB1 FER FER1L6 FEZ1 FEZ2 FGFR3 FGFRL1 FGG FGL1 FILIP1L FNBP1 FNDC1 FOCAD FOXF2 FOXN4 FOXO3B FOXQ1 FOXR1 FRRS1 FSCN1 FSHB FSTL4 FYN G6PD GAB2 GABBR2 GABRR1 GALNT7 GALNT8 GAMT GAPDH GATA4 GCN1 GDNF GEMIN2 GEMIN4 GFI1 GH1 GHRHR GIN1 GJD4 GLB1L2 GLDC GLDN GLG1 GLIS2 GLO1 GLP2R GLS2 GMDS GNAT2 GNG10 GNL3 GOLGA3 GOLGA4 GOLGA7B GOT1L1 GPHB5 GPR35 GPRC5D GPSM2 GRB7 GREB1L GRIK4 GRIN3B GRIPAP1 GRM4 GRM5 GRM7 GRN GSDME GSS GTF3C6 GTPBP8 GUCY1B1 GUCY2C GZMM H1-0 HAAO HACD3 HACL2 HAL HAPLN2 HAUS1 HAUS2 HAX1 HBA1 HBZ HDAC7 HDAC8 HELB HELZ2 HEPHL1 HERC4 HID1 HIVEP2 HMCN1 HPN HSPA8 HTR3B HTT HYAL2 HYDIN HYKK HYLS1 HYOU1 IFT172 IFT74 IGF1 IGF1R IGF2BP1 IGF2BP3 IGF2R IGFALS IGFBP1 IGFBP3 IGFLR1 IGFN1 IGSF10 IGSF5 IL12RB2 IL18RAP IL21R IL23R IL2RG ILDR2 INF2 INPP4A INPP4B INS INSIG2 INTS13 INTS2 INTS6 INVS IQCH IQCK IREB2 IRGC ITIH4 ITIH5 ITPK1 ITPKB ITPR2 ITPR3 JADE1 JAK1 JAK3 JARID2 JUN KANK3 KBTBD13 KCNC3 KCNC4 KCND2 KCND3 KCNG3 KCNH6 KCNH7 KCNJ4 KCNK15 KCNK18 KCNN2 KCNQ1 KCP KDF1 KDM4C KDM8 KHNYN KIAA0753 KIAA0825 KIAA1217 KIF15 KIF20B KIF6 KISS1R KLF15 KLHDC10 KLHDC8A KLHL17 KLHL21 KNDC1 KNL1 KPTN KRIT1 KRT18 KRT23 KRT8 LAMA3 LAMA5 LAMB2 LAMC3 LGALS3BP LGR6 LHB LHCGR LHFPL3 LHX9 LIAS LIG3 LINGO3 LITAF LRCH1 LRGUK LRIG2 LRP4 LRRC15 LRRC24 LRRC28 LRRC32 LRRC49 LRRC69 LRRC8C LRRN2 LSM6 LTBP1 LTN1 M1AP MACIR MAF MAFB MAGI2 MAGI3 MAN1A1 MAN1C1 MAP10 MAP3K6 MAPK14 MAPKAPK2 MAPKBP1 MAST4 MATN1 MBD4 MBNL1 MCOLN3 MDGA2 MDN1 MECOM MED25 MEGF6 MEI1 MELTF METTL15 METTL25 MFNG MGAT2 MGAT4A MGAT4B MGAT5 MICAL1 MIS18A MNAT1 MNMIP1 MOGAT2 MORN5 MOSPD2 MPG MPP1 MRPL35 MSS51 MSTO1 MTCL2 MTF2 MTG1 MTM1 MTMR4 MTREX MTRR MTUS2 MUC5AC MXRA5 MYD88 MYG1 MYL1 MYO7B MYOD1 MYOM3 MYSM1 NAA60 NANOS1 NAPSA NAT16 NBEA NBEAL1 NCCRP1 NCOA2 NCOA4 NCOR2 NDUFS2 NECTIN4 NELL1 NETO1 NEURL1 NGFR NHERF1 NHERF2 NIPSNAP2 NKAIN4 NKTR NLGN1 NLRC3 NLRX1 NME7 NOL4 NOL4L NOP9 NOPCHAP1 NPAS2 NPBWR2 NPHP3 NPHP4 NPPC NPR3 NR0B1 NR2C2 NR5A2 NRXN2 NSA2 NTM NTN5 NTRK3 NUBP2 NUCB1 NUP210 NWD2 NXPH4 OBSCN OGFR OLFML1 ONECUT1 OPA1 OPA3 OPN5 OPRL1 OR52B2 ORAI1 ORC1 ORC2 OSBPL7 OTUD6B OVGP1 OVOL1 P2RY2 P3H2 P4HA2 PAK2 PANX3 PARG PARP1 PARP14 PATJ PATL1 PAX5 PAX7 PAXBP1 PAXIP1 PBX1 PCBP3 PCDH19 PCF11 PCID2 PCSK1 PDE12 PDE5A PDE9A PDZD4 PER2 PEX10 PEX2 PFDN1 PFKM PGBD4 PGC PGD PGK1 PGM1 PGM2 PHAX PHC3 PHEX PHF21B PHF8 PHLPP1 PIEZO2 PIGC PIGL PIGQ PIK3CG PIPOX PKNOX2 PLCG1 PLEK PLEKHG4B PLPP6 PLXNA1 PLXNA2 PLXNA3 PLXNA4 PLXND1 PNPLA1 POF1B POLD3 POLE POLQ POU6F1 PPARGC1A PPFIA1 PPFIA3 PPIB PPIL1 PPP4R2 PPT1 PRC1 PRDM10 PRDM13 PRDX6 PREB PREX1 PRICKLE2 PRKAG2 PRKCZ PRKD3 PRL PRLR PROSER1 PROSER2 PRRC2C PRX PSD4 PSMA1 PSMA3 PTCD1 PTPRM PYGM PYROXD1 R3HCC1 RAB6A RABEP1 RAD52 RAI1 RALGAPB RALGPS2 RAPGEF6 RASGRF1 RASGRP4 RASIP1 RAVER2 RBM15 RBM26 RBM47 RBSN RCC1L RCOR2 RELA RFLNA RFXAP RGMA RHO RHOD RICTOR RIMS1 RNF128 RNF13 RNF213 RNF217 RNF39 RNPC3 ROR1 RP1L1 RPAP1 RPAP3 RPL10 RPL15 RPL18A RPL22L1 RPL24 RPL3 RPL37A RPS10 RPS3A RRAGD RSF1 RTF2 RUBCN RYR3 S1PR1 SACS SAE1 SAMD11 SAMHD1 SBSPON SC5D SCARA3 SCARB2 SCFD2 SCG3 SCN8A SCUBE2 SCUBE3 SDC4 SDHAF3 SDK2 SEL1L3 SELENOS SEMA3B SEMA3C SERPINB1 SERPING1 SETD1A SF1 SF3B6 SFI1 SGCD SGCG SH2D3A SH3BP4 SHANK2 SHISA6 SHROOM2 SI SIRT5 SKOR2 SLC10A6 SLC12A1 SLC12A2 SLC13A2 SLC13A3 SLC16A4 SLC17A6 SLC19A1 SLC1A7 SLC22A13 SLC22A16 SLC22A17 SLC22A2 SLC22A7 SLC23A1 SLC24A3 SLC25A16 SLC25A22 SLC25A29 SLC25A39 SLC25A45 SLC26A3 SLC28A2 SLC29A2 SLC2A10 SLC2A2 SLC2A5 SLC30A10 SLC35A2 SLC35B1 SLC35D3 SLC35E1 SLC35F2 SLC35F6 SLC35H1 SLC37A4 SLC38A12 SLC38A6 SLC39A10 SLC39A4 SLC46A3 SLC4A1 SLC4A5 SLC5A3 SLC5A7 SLC66A3 SLC67A1 SLC6A18 SLC7A1 SLC9A1 SLC9A5 SLC9A8 SLCO4A1 SLITRK4 SMC5 SMC6 SMTNL1 SMYD4 SNAPIN SNX14 SNX29 SOD1 SORBS1 SORCS1 SORCS2 SOX10 SOX11 SOX2 SOX21 SOX3 SOX4 SOX5 SOX6 SOX8 SPA17 SPECC1 SPEG SPEN SPG7 SPNS2 SRGAP2 SRP72 SRRT SSR1 SSTR1 SSTR2 SSTR3 SSTR5 ST6GALNAC2 STAC3 STAR STAT2 STAT6 STAU2 STEAP2 STPG2 STRA6 STX4 STYK1 SUCO SUMO1 SV2C SVBP SVIL SYNE3 SYNGAP1 SYNJ1 SYNM SYNPR SYT3 TAF4B TAFA1 TAOK2 TARBP1 TAS1R1 TBC1D32 TBX1 TBX20 TC2N TCAF1 TCF4 TDRD15 TENM2 TENM3 TERB2 TET2 TEX11 TFEC TGFBR3 TGFBRAP1 TH THAP12 THRB TLDC2 TLR3 TLR8 TLR9 TLX2 TM6SF2 TM7SF2 TM7SF3 TMEFF1 TMEM106C TMEM129 TMEM131L TMEM132C TMEM175 TMEM179 TMEM181 TMEM182 TMEM236 TMEM245 TMEM248 TMEM50B TMEM74 TMEM87A TMPRSS12 TMTC1 TNFRSF14 TNIK TNN TNPO3 TNR TNS1 TNS3 TOLLIP TOPBP1 TP63 TPGS2 TRAF3IP3 TRAPPC12 TRAPPC9 TRDN TRH TRHDE TRIL TRIM25 TRIM35 TRIM66 TRIOBP TRIP10 TRIP11 TRIP12 TRIP13 TRIP4 TRMT11 TRPM3 TRPM4 TRPV1 TRRAP TSHB TSHR TSHZ1 TSPAN19 TSPAN2 TTC12 TTC39C TTLL12 TTLL7 TTN TUBB TVP23B TYR UBA1 UBA3 UBE2F UBN2 UBR3 UBXN10 UMODL1 UNC13D UNC5C UNC79 UPF1 UQCC1 URGCP UROS USH2A USP1 USP19 USP2 USP20 USP25 USP28 USP36 USP6NL UTP14A UVRAG VASP VAT1 VCL VDAC1 VDR VIT VMP1 VPS13B VPS13D VPS53 VRK1 VRK2 VRTN WASL WDFY3 WDPCP WDR17 WDR59 WDR6 WDR64 WDR88 WDTC1 WNK2 WNT5A WNT8B WRAP73 WSCD1 WWC1 WWP2 XKR6 XPC XTBD1 XXYLT1 XYLT1 YAF2 YARS2 YTHDF1 ZAN ZBED1 ZBTB44 ZBTB49 ZC3H7A ZDHHC14 ZFAND2A ZFAT ZFYVE28 ZMYM1 ZNF335 ZNF385C ZNF420 ZNF503 ZNF512B ZNF521 ZNF532 ZNF618 ZNF668 ZNF770 ZNFX1 ZRANB2 ZZEF1
Column: srep23246-s1.xls-Supplementary_Table_S1-Unnamed_7
Caption: Supplementary Information

Genes (171): ABR ACSL6 ACSS2 ADCY9 ADORA2B AGRN ALG9 ANGPTL7 APOL4 AQP11 ARFGEF2 ARHGAP32 ASIC2 ASPA ATP2A3 ATP9A AUTS2 BHLHA9 BICD2 BTG3 C1QBP C5orf15 CAMKK1 CDH26 CDH4 CDK16 CDK6 CFAP54 CFAP74 CHRNA10 CLIP2 CLMP COMMD7 CPNE9 CSDE1 CYB5D2 DDX42 DENND2C DIDO1 DNAAF5 DOC2B DTX2 ELANE ELMOD1 FAM187B FAM50A FANCE FASTKD5 FAT3 FBLN2 FDXACB1 FEZ1 FGL1 FSTL4 G6PD GH1 GLIS2 GRIPAP1 GRM4 GRM5 GRN GSS HAUS1 HEPHL1 HID1 HYOU1 IGSF5 INS INTS2 INVS IQCK ITPR3 KCNC4 KCND3 KLF15 KLHL21 LAMA3 LAMA5 LAMB2 LGR6 LRRC32 LTN1 MAFB MAPK14 MBD4 MED25 MICAL1 MIS18A MOGAT2 NGFR NKAIN4 NOL4 NPBWR2 NPHP4 NR2C2 NTM NUCB1 NUP210 NXPH4 OGFR OPRL1 P4HA2 PANX3 PDZD4 PEX10 PFKM PHF8 PIGL PIK3CG PKNOX2 PLCG1 PLXNA1 PLXNA3 PLXND1 PNPLA1 POF1B PREX1 PROSER1 RABEP1 RALGAPB RAPGEF6 RBM15 RBSN RCC1L RHO RHOD SC5D SCUBE3 SEMA3B SETD1A SLC25A39 SLC2A5 SLC35A2 SLC35F2 SLC46A3 SLC4A1 SLC7A1 SLC9A8 SMC5 SOD1 SPECC1 SSTR3 STAC3 STAT6 SVIL SYNJ1 SYT3 THAP12 TLR9 TMEM106C TMEM248 TNFRSF14 TRAF3IP3 TRH TSHB TSPAN2 TYR UBA3 UMODL1 USP19 USP25 UVRAG VASP VDR VMP1 VPS13D WNK2 WNT5A YTHDF1 ZNF335 ZZEF1
Column: srep23246-s1.xls-Supplementary_Table_S2-Unnamed_7
Caption: Supplementary Information

Paper: PMC4794648
